Gene lists read by software from the paper's tables and supplementary files (Rummagene). Names were converted to human gene symbols, whatever the organism studied; row order is not kept.

Genes (336): VDR, GLA, IFT81, GATM, TTC8, CEP164, CLCN2, TMEM138, CNNM2, KCNJ10, SLC12A3, KANK1, PDE3A, C3, SLC22A12, ARHGAP24, HNF1B, CACNA1D, ADAMTS13, XDH, COQ9, NUP93, SLC26A1, FGFR3, SALL1, IFT74, DMP1, ENPP1, TCTN3, DYNC2H1, TCTN1, GPC3, STRA6, FAH, FGFR2, PRKCSH, KIAA0586, PLCE1, SLC2A9, TMEM107, MUC1, ATXN10, NEK1, FRAS1, GLIS2, NUP205, FAM111A, TSC2, SALL4, AP2S1, NR3C2, CEP83, FN1, NPHS1, IFT43, GATA3, DYNC2I1, CFB, SCNN1A, TMEM231, SRGAP1, LAGE3, TTC21B, CRB2, AGT, LZTFL1, CLDN16, SEC61A1, PDE6D, SLC3A1, SLIT2, NHERF1, EHHADH, RET, PAX2, GANAB, HSD11B2, KATNIP, WNT4, CLDN19, SIX1, SLC7A7, CFH, WDR73, KCNJ5, HOGA1, ARL6, CTNS, NPHP3, TRPC6, FGA, CUL3, PHEX, CSPP1, CFHR5, NUP107, ROR2, KIF14, ROBO2, INF2, CYP2R1, CYP17A1, SCNN1G, MYH9, DACT1, BMP4, DCDC2, FGF20, OSGEP, SOX17, GRHPR, JAG1, TXNDC15, NEK8, KCNJ1, ZNF423, NOTCH2, PBX1, KIAA0753, WNK1, KIF7, CD46, BMP7, SLC2A2, DSTYK, FGF23, NLRP3, EVC, C2CD3, APOA1, COL4A5, WDR19, COQ6, LRP4, CPT2, ITGA3, ITGA8, IFT122, RMND1, CD151, WT1, TMEM67, FGF8, POC1B, MAGI2, ACTN4, TCTN2, SCNN1B, RRM2B, TP53RK, CYP21A2, CACNA1H, WNK4, CLDN10, CEP120, LYZ, MAGED2, PKD2, CYP24A1, SLC12A1, SLC7A9, ALMS1, XPO5, CUBN, ADCY10, NR3C1, CASR, BSND, EGF, KANK4, VIPAS39, GALNT3, SLC4A4, INVS, LCAT, KANK2, IFT172, EGFR, FGF10, CHD7, AGTR1, IFT27, CCNQ, CPLANE1, CLCN5, RPGRIP1L, AHI1, CC2D2A, DGKE, HOXA13, COQ2, SLC34A1, APRT, TFAP2A, CEP41, SOX11, CLCNKA, B9D2, CYP27B1, KL, BBS10, GREB1L, COL4A3, SLC41A1, ATP6V1B1, CFHR3, CHD1L, WNT5A, PCBD1, DDX59, SIX5, COL4A1, VPS33B, ATP6V0A4, SIX2, SMARCAL1, GNA11, TSC1, TRAP1, TBC1D8B, GLI3, FREM2, BICC1, TRIM32, ARHGDIA, COQ8B, BBS5, FAM20A, MKKS, CEP290, AVPR2, CA2, BCS1L, NPHP4, HPRT1, CDC73, SLC34A3, TPRKB, KMT2D, CLCNKB, ARL13B, STX16, NPHS2, CFI, SLC4A1, HSD17B4, PTH1R, DVL3, MKS1, ANLN, KCNA1, IFT54, TRPM6, GRIP1, AMN, PTPRO, CCDC28B, WDR35, HPSE2, SDCCAG8, COL4A4, HNF4A, LAMB2, PKD1, UMOD, TNXB, MAPKBP1, COQ7, EVC2, FOXC1, THBD, BBS4, KDM6A, FXYD2, BBS2, BBS12, FAN1, DVL1, IFT140, SARS2, INPP5E, EMP2, NIPBL, BBIP1, IQCB1, IFT57, CENPF, CD2AP, OFD1, SGPL1, GSN, PKHD1, WDPCP, OCRL, ANKS6, XPNPEP3, LRIG2, LMX1B, ACE, HYLS1, CYP11B2, B9D1, DYNC2I2, TBX18, APOE, BBS1, DZIP1L, FAT1, KLHL3, TBC1D1, FREM1, CFHR1, ZIC3, AGXT, EYA1, HAAO, MMUT, SBDS, CEP104, SCARB2, BBS9, TMEM216, TMEM237, NPHP1, REN, AQP2, DNAJB11, MYO1E, FOXC2, BBS7, CYP11B1, KYNU, ANOS1, DHCR7, PDSS2, CDC5L
Column: 41436_2020_963_MOESM2_ESM.xlsx-Sheet1-Supplementary_Table_1_336_known_kidney_disease_genes
Caption: broader group of 336 known kidney disease genes.24 These are listed in Supplementary table **S1**  Supplementary Table S1

Paper: PMC7790755
